Source: Rummagene, which extracts columns of genes from supplementary tables. Genes are given as human symbols even where the study used another organism, and not in the table's order.

Genes (403): ACBD6 ADM2 AFP AKAP8L ALYREF ANAPC7 ANKRD13D AP4M1 AP5Z1 ARFGAP1 ARHGAP39 ARHGEF39 ARID3A ARL2 ASB1 ASNS ATG4B ATIC ATP13A1 ATP6V1F AURKB B4GALT3 BAK1 BAX BCL2L12 BEND3 BEX2 BIRC5 BLM BLOC1S3 BRD9 CACYBP CAPN10 CBX3 CCDC28B CCDC9 CCNB1 CCNB2 CCNE1 CCNF CCT5 CCT6A CD320 CD63 CDC20 CDC25A CDC42EP1 CDC45 CDCA3 CDCA4 CDCA5 CDCA7 CDK1 CDK4 CDK7 CDKN3 CDT1 CENPA CENPH CENPM CENPW CEP131 CERS1 CERS5 CFL1 CHMP4B CHTOP CIB2 CKAP4 CLEC2D CLIC1 CMTM7 CNIH4 CNOT11 COP1 COPE COPS7B COX19 CPNE1 CPSF1 CTSV CYP2W1 CYTH2 DAPK3 DAZAP1 DBNDD2 DCLRE1C DCTN2 DCUN1D5 DDX39A DEAF1 DENR DEPDC1B DGKZ DHX34 DLGAP4 DLK2 DMAC2 DMKN DNAH14 DNAJC5 DNAJC9 DNASE1 DNMT3A DOHH DQX1 DSCC1 DTNBP1 DTX2 DUSP12 DUSP9 DYNLL1 E2F1 EEF1E1 EFNA4 EHMT2 EIF3D EIF3G EIPR1 ENTPD6 ENTREP3 ETV4 EVA1B FAM110A FANCI FBL FBXL18 FBXO46 FGFR4 FHL3 FIZ1 G6PD GDF1 GGA1 GIPC1 GMEB2 GMNN GNAZ GPRIN1 GTSE1 H2AX H2AZ1 HAGHL HAUS8 HDGFL2 HJURP HMGA1 HMGN1 HNRNPA1 HNRNPA3 HPDL HSF2BP IDI2 IGF2BP1 IGF2BP2 IGSF1 INTS8 ITM2C ITPKC JPT1 JRK KCNF1 KCTD17 KDELR1 KIAA0930 KIF2C KISS1R KLC3 KLF16 KMT5C KPNA2 LAPTM4B LEMD2 LIMD2 LPCAT1 LRRC1 LSM7 LZTS2 MACROH2A1 MACROH2A2 MAGED4 MAL2 MAP2K2 MARCKSL1 MAZ MBD3 MBOAT7 MCM7 MCRS1 MED10 MED15 MEX3A MFSD2B MIER2 MKKS MMP11 MMS19 MNMIP1 MPV17 MRGBP MRPL9 MTA3 MTFR2 MTHFD1L MYBL2 NAP1L1 NCAPG NCLN NDC80 NDRG3 NECTIN2 NEURL3 NMB NOP56 NPEPL1 NR2C2AP NREP NRM NT5DC2 NTAQ1 NUDT1 NUF2 NXT1 OAZ1 OLA1 P2RX4 PAFAH1B3 PCBP4 PCLAF PCSK1N PDE9A PDLIM7 PDRG1 PDSS1 PFN1 PHETA1 PHLDA2 PIF1 PIGU PKMYT1 PKN1 PLEKHB1 PLEKHJ1 PLK1 PNKP POLD1 POU2AF3 PPAN PPM1G PPP1R14B PPP2R1A PPP6R1 PRAME PRCC PRKCD PRMT1 PRR19 PRR7 PSMC3IP PTDSS2 PTMA PTTG1 PWWP2B PYCR1 PYGO2 R3HDM4 RAD51 RAD9A RALY RAN RANGAP1 RBM3 RBM4 RCE1 RECQL4 REEP2 RELB RFC4 RFXANK RGS19 RHOG RNASEH2A RNFT2 RPIA RPL18A RPLP0 RPS15 RPS3 RTKN2 S100A14 SAPCD2 SCRIB SELENOM SEPTIN5 SF3A2 SF3B4 SFI1 SGTA SH3BP1 SIRT6 SKA1 SKA3 SLC12A9 SLC25A6 SLC29A2 SLC39A1 SLC52A2 SLC61A1 SLC75A1 SLC7A10 SMAGP SMARCB1 SMG5 SMG9 SMOX SMPD4 SMYD3 SMYD5 SNRNP70 SNRPA SNRPB SNRPD1 SOX12 SPATC1L SPC25 SPHK1 SPPL3 SRRT SRSF12 SRSF9 SSBP4 SSR2 STIP1 STK11IP STK25 STX10 STX1A TACC3 TAF1D TBKBP1 TBX19 TCIRG1 TCOF1 TESMIN TEX19 TFAP2E TGIF2 TICRR TIGD1 TIMM44 TMED3 TMEM120B TMEM147 TMEM151A TMEM201 TMEM44 TMSB10 TNFRSF18 TOMM40 TONSL TPD52L2 TRAF2 TRIM11 TRIM17 TRIM28 TRIM65 TRIP10 TRIP13 TRMT1 TRNP1 TROAP TSEN54 TTC13 TTLL1 TTLL4 TUBA1B TUBA1C TUBB3 TYSND1 UBE2C UBE2I UBE2M UBE2S UBE2T UNC119 VPS72 WDR62 YDJC YJU2B YKT6 YWHAZ ZIC5 ZNF296 ZNF335 ZNF414 ZNF526 ZNF579 ZNF580 ZNF581 ZNF628 ZNF668 ZNF775 ZSWIM1
Column: 41598_2018_20217_MOESM6_ESM.xlsx-Correlated_with_SMARCA4-Supplementary_Table_S7_1_Genes_positively_coexpressed_with_SMARCA4_and_negatively_coexpressed_with_SMARCA2_in_LIHC
Caption: and ≤−0.3. Genes positively coexpressed with SMARCA4 and negatively coexpressed with SMARCA2 (Supplementary Table **S7**)  Supplementary Table S7

Genes (304): AADAT AASS ABAT ABCA6 ABCA8 ABCA9 ABCB11 ABCB4 ABCC6 ABCC9 ABCD3 ABCG2 ABCG8 ACADL ACADM ACADSB ACAT1 ACBD5 ACO1 ACOX1 ACSL1 ACSM2A ACSM3 ACSM5 ADH1B ADH4 ADRA1A AGL AK3 AKAP6 ALAD ALDH5A1 ALDH6A1 ALDH9A1 AMFR ANXA10 AOX1 APBA1 AR ARSD ATG4C ATP11C ATXN7L1 BCKDHB BSDC1 BTNL9 C1RL C1S C6 C8A CALCOCO2 CAT CAVIN2 CBR4 CCDC158 CCDC25 CCT6B CD300LG CD302 CDC14B CDC14C CDC37L1 CEPT1 CES4A CES5A CFAP57 CFHR4 CFI CGNL1 CLPX CMPK1 COBLL1 CPB2 CPEB3 CPED1 CPN2 CPT2 CRAT CREBL2 CRY2 CTBS CTH CTSO CYP2C8 CYP2U1 CYP39A1 CYP3A4 CYP4F3 CYP4V2 CYP8B1 DBT DDI2 DEFB132 DHTKD1 DMD DMGDH DMRTA1 DNAJB9 DNAJC25 DRD1 DSG1 ECM2 EDEM1 EHBP1 EHHADH ENPEP EPM2A ERI2 ERMAP ESR1 ETFBKMT ETFDH ETFRF1 ETNPPL F11 F5 F8 FAM107A FAM13A FAM186B FBXO33 FECH FMO4 FNDC5 FZD4 GABARAPL1 GADD45A GALNT15 GCLC GFOD1 GLYATL1 GNE GOLGA6A GOLGA6B GOLGA6C GPBP1L1 GREM2 GTF2IRD2 GTF2IRD2B GYS2 HADH HBP1 HIBADH HMGN5 HSD11B1 HSD17B4 HSD17B6 HSDL2 IDH1 IL13RA1 IQGAP2 IRS1 ITCH ITFG1 IVD KAT2B KCNB1 KCNJ8 KLF12 KLF9 KLHDC1 KLHL2 LAP3 LARP4 LIPG LONP2 LRRTM2 MAOA MAOB MAPDA MASP1 MBNL2 MCCC2 MERTK MFAP3L MFSD2A MIA2 MIA3 MLYCD MMAA MMUT MOGAT1 MOGAT2 MPDZ MTARC2 MTHFD1 MXI1 MYLK MYO1B MYRIP N4BP2L1 NAT1 NAT2 NFIA NIPSNAP3A NKIRAS1 NR1I2 NR3C1 NUBPL NUGGC PAFAH2 PAH PALM2AKAP2 PCCA PCSK6 PDK4 PEX12 PGGT1B PGM1 PGRMC1 PI4K2B PIGV PMEL PNPLA7 PPARA PRCP PRKAG2 PROS1 PSD3 PUS10 RANBP10 RANBP3L RBL2 RCAN1 REPS2 RMDN2 RNF11 RNF125 RNF144B RORA RRN3 RUNDC3B SALL1 SCP2 SDHD SEC14L2 SEC14L3 SELENOP SENP8 SEPSECS SETD7 SH3D19 SIAE SLC16A2 SLC1A1 SLC25A30 SLC25A34 SLC30A1 SLC31A1 SLC35A3 SLC35A5 SLC35D1 SLC38A4 SLC39A14 SLC39A8 SLC46A3 SLC6A1 SMIM14 SORBS2 SORL1 SPAAR SRD5A2 ST3GAL6 STARD5 STEAP4 SUCLG2 SULT1B1 SYTL4 TANGO6 TAPT1 TAT TEC TGFBR3 THAP5 THNSL1 TK2 TLCD4 TMBIM6 TMEM131L TMEM150C TMEM192 TOB1 TOM1L1 TPMT TPRG1 TRIM35 TTC36 TTPA TUT7 UBXN10 UGP2 UGT1A3 UGT1A4 UGT1A5 VIPR1 VWA8 WDR7 XPC ZFAND5 ZFP1 ZMYND12 ZNF385B ZNF680 ZYG11B
Column: 41598_2018_20217_MOESM6_ESM.xlsx-Correlated_with_SMARCA2-Supplementary_Table_S7_2_Genes_negatively_coexpressed_with_SMARCA4_and_positively_coexpressed_with_SMARCA2_in_LIHC
Caption: and ≤−0.3. Genes positively coexpressed with SMARCA4 and negatively coexpressed with SMARCA2 (Supplementary Table **S7**)  Supplementary Table S7

Genes (986): A2M ABHD17B ABHD2 ABI3BP ABLIM1 ABRAXAS1 ACADSB ACER2 ACSS3 ACTR2 ADAM10 ADAM17 ADAMTS5 ADAMTSL3 ADCYAP1 ADGRF5 ADGRL2 ADPRH AFAP1 AFAP1L1 AFAP1L2 AFG2A AGTPBP1 AK7 AKAP11 AKAP3 AKAP6 AKT3 ALDH6A1 ALG11 ALKBH8 AMOT AMOTL1 ANGPTL2 ANKFY1 ANKRD33B ANKRD40 ANKRD50 ANO4 ANOS1 ANTXR1 ANTXR2 APAF1 APBA1 APBB2 APC APH1B APLNR APOLD1 APPL1 ARHGAP18 ARHGAP19 ARHGAP29 ARHGAP31 ARHGAP42 ARHGAP5 ARHGEF12 ARHGEF3 ARID4A ARID5B ARL15 ARMH4 ARPIN ARPIN-AP3S2 ARRB1 ASAP2 ASCC3 ASH1L ASXL2 ATE1 ATF6 ATL1 ATP10D ATP11A ATP11B ATP11C ATP13A4 ATP2B1 ATP2B4 ATP7A ATP7B ATP8A1 ATP8B1 ATP8B4 ATRN ATXN1 ATXN1L B3GALT9 B3GNT2 BACH1 BAZ2B BBX BCL11A BCL2 BCL6B BCOR BEX4 BICRAL BIRC6 BLTP1 BLTP3A BMP2K BMP4 BMP6 BMPR2 BOD1L1 BPTF BRAF BRD10 BRD3 BRWD3 BTBD8 C3orf70 CAB39 CALD1 CALHM5 CAMK1D CAMSAP2 CARD6 CAVIN2 CBL CCDC117 CCDC170 CCDC85A CCND1 CCNI CCNK CCP110 CCSER2 CD209 CD274 CD302 CD34 CD5L CD93 CDC14B CDC40 CDC42BPA CDC42BPB CDC42EP3 CDC50A CDH13 CDH5 CDK19 CDKL2 CDKL5 CEP350 CEP68 CERS6 CHAMP1 CHM CHMP3 CHRM3 CHURC1 CIPC CLASP2 CLEC14A CLIC5 CLMN CLSPN CLTC CMKLR2 CNOT1 CNOT6L CNST CNTLN COL15A1 COL21A1 COL4A4 CPED1 CPM CPSF2 CPVL CREB1 CRIM1 CRYBG3 CSF2RB CTNNB1 CTNND1 CTTNBP2NL CYB5D1 CYBB CYLD CYP2U1 CYP51A1 CYRIA CYSLTR1 CYYR1 DCAF1 DCAF7 DCHS1 DDX21 DDX3X DDX60 DENND11 DENND2C DENND4C DICER1 DIPK2B DISC1 DIXDC1 DLC1 DLG2 DOCK1 DOCK10 DOCK4 DOCK8 DOCK9 DPYD DSE DSG2 DST DSTYK DUSP4 DUSP5 DUSP6 DYNC1LI2 DYNC2H1 ECM2 EDA EDA2R EFCAB14 EFNB2 EFR3B EIF3A EIF3C EIF3L EIF4B EIF4E3 ELF1 ELK3 EML1 EMP1 ENDOD1 ENTPD1 ENTPD7 EP300 EPAS1 EPB41L2 EPB41L5 EPC2 EPG5 EPHA4 EPS8 ERC1 ERCC4 ERCC6L2 ERG ERMP1 ESR1 ETS1 ETV3 EVC EVI5 EXOC6B F13A1 FAM13C FAM161B FAM163A FAM171B FAM194C FAR2 FAT4 FBN1 FBXO11 FBXO30 FBXW2 FCF1 FEM1B FER FERMT2 FEZ2 FGD5 FGL2 FHIP1A FHL5 FLI1 FLT1 FMN1 FMO5 FOXN3 FOXO1 FOXO3B FRAS1 FRMD3 FRMPD2 FRY FUT1 G3BP2 GAB1 GAB2 GALC GALNT15 GALNT4 GAPVD1 GARRE1 GASK1B GBP4 GFOD1 GIMAP4 GIMAP6 GIMAP7 GJA1 GJA5 GLIS3 GLUD2 GNA13 GNA14 GNE GNG10 GNL3L GOLIM4 GPC6 GPD1L GPD2 GPHN GPR141 GPR161 GPR4 GPRASP2 GPRASP3 GPRC5B GRAP GRB10 GRIK3 GRK5 GSN GSPT2 GSTCD GTF2I GTF3C4 GUCY1A1 H1-0 HAPSTR1 HBP1 HDAC9 HDGFL3 HDX HEATR5A HECA HECTD1 HECW2 HEG1 HEPH HERC1 HERC3 HGF HHAT HIF1A HIP1 HIPK1 HIVEP1 HIVEP2 HLA-DOA HMCN1 HMG20A HMGCS1 HSPG2 HTR7 HUWE1 HYCC1 IDH3A IGF1R IGF2R IL17RD IL1RAP IL33 INIP INSYN2B INTS2 IPCEF1 IPO11 IPO7 IPO8 IPPK IQGAP1 IRAK3 IREB2 ITGA1 ITGA2 ITGA4 ITGA6 ITGA8 ITGA9 ITGAV ITGB1 ITGB3 ITM2A ITPKB ITPR2 ITPRID2 ITPRIP ITPRIPL2 JAG1 JAK2 JAM2 JAM3 JCAD JHY JMJD1C JMY KALRN KAT6A KAT6B KCNN2 KCNN3 KCTD12 KCTD20 KDM5A KDM7A KDR KIAA0040 KIAA0825 KIAA1143 KIAA1671 KIDINS220 KIF13A KIF16B KIF3C KIT KLF10 KLF11 KLF12 KLF13 KLF9 KLHL11 KLHL15 KLHL20 KLHL5 KLHL9 KMT2A KRABD2 KTN1 L2HGDH L3MBTL3 LAMC1 LANCL1 LATS1 LATS2 LAYN LBR LDB2 LDLRAD4 LIMCH1 LINC02798 LMO2 LMO7 LOC127814297 LPP LRBA LRCH1 LRP6 LRRC4 LRRC55 LRRC8C LTN1 LUZP1 LY75-CD302 LYN M6PR MACF1 MAGI1 MAGI3 MAML2 MAML3 MAN1A2 MANSC1 MAP1B MB21D2 MBNL3 MCC MECOM MED1 MED13 MED13L MEF2A MEF2C MEGF9 MEI4 METTL14 METTL24 MFAP3 MFHAS1 MFSD1 MFSD6 MGA MGAT4A MGAT5 MIB1 MID2 MKLN1 MMGT1 MMRN2 MPDZ MPEG1 MPZL2 MRC1 MRTFB MTF1 MTM1 MTPN MTUS1 MYCBP2 MYCT1 MYLIP MYLK MYO18A MYO5A MYO9A NAA30 NAF1 NBEA NBEAL1 NBR1 NCOA1 NCOA3 NCOA4 NCOA7 NEDD4 NEDD9 NES NF1 NFAT5 NFATC2 NFATC3 NHSL2 NIBAN1 NID1 NID2 NIN NLRP3 NMBR NOS2 NOTCH1 NOTCH2 NPAT NR2F2 NR3C2 NR5A2 NRG3 NRIP1 NRP1 NRROS NSUN7 NT5E NTN4 NUAK1 NUP153 NXPE3 OCLN OLFML2A OPHN1 OR52P1 OTUD7A OTULINL OXCT1 P2RY13 P2RY8 PABIR1 PABPC5 PAFAH1B1 PALM2AKAP2 PALMD PALS1 PAQR8 PARD3B PBRM1 PBX1 PCDH12 PCDH17 PCDHAC2 PCDHB10 PCDHGA4 PCDHGB6 PCDHGC3 PCNX1 PCYOX1 PDCL PDE1C PDE2A PDE3A PDE4B PDE7B PDGFB PDGFC PDS5B PDZD8 PDZRN3 PEAK1 PEAR1 PECAM1 PELI2 PGM2 PGM2L1 PHACTR2 PHC3 PHF3 PHLPP1 PIAS1 PIEZO2 PIK3C2A PIK3C2B PIK3C3 PIK3CA PIK3CG PIK3R3 PIK3R4 PIKFYVE PIP5K1B PJA1 PJA2 PKHD1 PLA2R1 PLCL2 PLD1 PLEKHG1 PLEKHM3 PLPP1 PLPP3 PLSCR4 PLXNA2 PODXL POGLUT3 POPDC1 PPM1A PPM1D PPP1R16B PPP2R5E PRDM1 PREX1 PRKAR1A PRKCB PRKCE PRKCH PRKD3 PRKG1 PRR5L PRSS23 PSIP1 PTBP3 PTCH1 PTGER4 PTPN13 PTPN14 PTPN21 PTPRB PTPRG PTPRK PTPRN2 QNG1 QSER1 RAB11FIP1 RAB11FIP2 RAB14 RAB23 RAB30 RAB31 RAB6D RABGAP1 RALBP1 RALGAPA1 RANBP2 RAP2A RAPGEF2 RAPGEF4 RAPGEF5 RAPH1 RARB RASAL2 RASGRF2 RASSF2 RASSF3 RBFOX2 RBL2 RBM18 RBMXL1 RC3H2 RCAN2 RCBTB1 RCOR1 RCSD1 RDX RECK RECQL REL RELL1 REST REV3L RFLNB RFTN2 RGP1 RHOJ RIC1 RIN2 RIPOR2 RMND5A RNF111 RNF125 RNF168 RNF169 RNF20 RNF38 ROBO1 ROCK1 ROCK2 ROR1 RPS6KA2 RPS6KA6 RSF1 RTL6 S1PR1 SALL2 SAMD15 SAMD8 SAMHD1 SASH1 SATB1 SAV1 SBF2 SCAPER SCIN SCRN1 SDAD1 SDE2 SEC14L1 SEC23A SEC24C SECISBP2L SEL1L SELENOP SELP SEMA5A SEMA6D SEPTIN11 SERINC1 SERTAD4 SESTD1 SETBP1 SETD7 SETX SGMS1 SH2B3 SH3BP5 SH3RF1 SHE SHPRH SHROOM3 SHROOM4 SIPA1L2 SIRT1 SKIDA1 SLAIN1 SLC12A2 SLC18B1 SLC25A21 SLC25A24 SLC25A25 SLC26A2 SLC39A10 SLC44A1 SLC8A1 SLCO2A1 SLFN12 SLK SLMAP SMAD1 SMARCA1 SMARCA2 SMARCA5 SMC2 SMC3 SMCR8 SMG6 SMG8 SNRK SNX18 SNX30 SNX6 SOCS5 SON SORL1 SORT1 SOS1 SOS2 SOWAHB SOX30 SOX7 SP2 SPAG9 SPRED2 SPRY1 SPRY4 SPTBN1 SPTLC1 SPTLC2 SPTY2D1 SRBD1 SRGAP2B SRL SSTR1 ST6GALNAC3 ST8SIA4 STAG1 STAG2 STK24 STK38L STON1 STRN STX17 STXBP1 SUCLA2 SULF1 SULT1B1 SUSD1 SV2C SVIL SWAP70 SYNE1 SYNE3 SYNJ1 SYNJ2 SYNJ2BP SYT11 TAB2 TACC1 TACR1 TANC1 TANGO6 TAOK1 TBC1D14 TBC1D2B TBC1D4 TBC1D5 TBC1D9 TCF4 TDRKH TEAD1 TEK TET2 TGFB2 TGFBR2 TGOLN2 THBS1 THSD7A TIMP2 TIMP3 TJP1 TLE4 TLN1 TLR1 TLR4 TLR7 TLR8 TM6SF1 TMCC3 TMED8 TMEM150C TMEM184C TMEM245 TMOD2 TMOD3 TMPPE TMTC1 TMTC2 TNFRSF19 TNFSF15 TNKS2 TOGARAM1 TOP2B TOPORS TOX3 TRAF6 TRANK1 TRAPPC10 TRIM32 TRIM34 TRIM44 TRIM58 TRIP11 TRPC4 TSHZ1 TSPAN7 TSPYL1 TSPYL4 TSTD2 TUT7 TVP23C-CDRT4 TWSG1 TXNDC16 UBASH3B UBE2G1 UBR1 UBXN7 ULBP3 USF3 USP34 USP37 USP38 USP6NL USP8 USP9X UTP14C UTRN VASH1 VCL VEZF1 VGLL4 VPS13C VPS4B VSTM4 VWA8 VWF WAPL WDFY3 WDR31 WDR44 WDR47 WDR7 WLS WWC2 XPO4 XYLT1 YAP1 YES1 YLPM1 ZBED6 ZBTB21 ZC3H12C ZC3H13 ZDHHC2 ZEB1 ZEB2 ZFHX3 ZFP28 ZFP37 ZFP91 ZFP92 ZFYVE9 ZIK1 ZKSCAN8 ZMAT3 ZMYND11 ZNF106 ZNF112 ZNF134 ZNF136 ZNF155 ZNF221 ZNF28 ZNF322 ZNF329 ZNF366 ZNF407 ZNF426 ZNF45 ZNF462 ZNF484 ZNF490 ZNF501 ZNF510 ZNF543 ZNF549 ZNF551 ZNF583 ZNF618 ZNF619 ZNF649 ZNF670 ZNF697 ZNF699 ZNF724 ZNF770 ZNF772 ZNF776 ZNF792 ZNF805 ZNF81 ZNF845 ZNF880 ZNF892 ZNFX1 ZNRF3 ZRANB1 ZSCAN12 ZSCAN23 ZXDA
Column: 41598_2018_20217_MOESM8_ESM.xlsx-Upregulated-Supplementary_Table_S9_List_of_genes_upregulated_in_SMARCA2-high_versus_the_SMARCA2-low_Kidney_Renal_Clear_Cell_Carcinoma_KIRC_tumors
Caption: in the SMARCA2-high with respect to the SMARCA2-low tumors (Supplementary Fig. S2; Supplementary Table **S9**)  Supplementary Table S9

Genes (984): A2M ABHD17B ABHD2 ABI3BP ABLIM1 ABRAXAS1 ACADSB ACER2 ACSS3 ACTR2 ADAM10 ADAM17 ADAMTS5 ADAMTSL3 ADCYAP1 ADGRF5 ADGRL2 ADPRH AFAP1 AFAP1L1 AFAP1L2 AFG2A AGTPBP1 AK7 AKAP11 AKAP3 AKAP6 AKT3 ALDH6A1 ALG11 ALKBH8 AMOT AMOTL1 ANGPTL2 ANKFY1 ANKRD33B ANKRD40 ANKRD50 ANO4 ANOS1 ANTXR1 ANTXR2 APAF1 APBA1 APBB2 APC APH1B APLNR APOLD1 APPL1 ARHGAP18 ARHGAP19 ARHGAP29 ARHGAP31 ARHGAP42 ARHGAP5 ARHGEF12 ARHGEF3 ARID4A ARID5B ARL15 ARMH4 ARPIN ARPIN-AP3S2 ARRB1 ASAP2 ASCC3 ASH1L ASXL2 ATE1 ATF6 ATL1 ATP10D ATP11A ATP11B ATP11C ATP13A4 ATP2B1 ATP2B4 ATP7A ATP7B ATP8A1 ATP8B1 ATP8B4 ATRN ATXN1 ATXN1L B3GNT2 BACH1 BAZ2B BBX BCL11A BCL2 BCL6B BCOR BEX4 BICRAL BIRC6 BLTP1 BLTP3A BMP2K BMP4 BMP6 BMPR2 BOD1L1 BPTF BRAF BRD10 BRD3 BRWD3 BTBD8 C3orf70 CAB39 CALD1 CALHM5 CAMK1D CAMSAP2 CARD6 CAVIN2 CBL CCDC117 CCDC170 CCDC85A CCND1 CCNI CCNK CCP110 CCSER2 CD209 CD274 CD302 CD34 CD5L CD93 CDC14B CDC40 CDC42BPA CDC42BPB CDC42EP3 CDC50A CDH13 CDH5 CDK19 CDKL2 CDKL5 CEP350 CEP68 CERS6 CHAMP1 CHM CHMP3 CHRM3 CHURC1 CIPC CLASP2 CLEC14A CLIC5 CLMN CLSPN CLTC CMKLR2 CNOT1 CNOT6L CNST CNTLN COL15A1 COL21A1 COL4A4 CPED1 CPM CPSF2 CPVL CREB1 CRIM1 CRYBG3 CSF2RB CTNNB1 CTNND1 CTTNBP2NL CYB5D1 CYBB CYLD CYP2U1 CYP51A1 CYRIA CYSLTR1 CYYR1 DCAF1 DCAF7 DCHS1 DDX21 DDX3X DDX60 DENND11 DENND2C DENND4C DICER1 DIPK2B DISC1 DIXDC1 DLC1 DLG2 DOCK1 DOCK10 DOCK4 DOCK8 DOCK9 DPYD DSE DSG2 DST DSTYK DUSP4 DUSP5 DUSP6 DYNC1LI2 DYNC2H1 ECM2 EDA EDA2R EFCAB14 EFNB2 EFR3B EIF3A EIF3C EIF3L EIF4B EIF4E3 ELF1 ELK3 EML1 EMP1 ENDOD1 ENTPD1 ENTPD7 EP300 EPAS1 EPB41L2 EPB41L5 EPC2 EPG5 EPHA4 EPS8 ERC1 ERCC4 ERCC6L2 ERG ERMP1 ESR1 ETS1 ETV3 EVC EVI5 EXOC6B F13A1 FAM13C FAM161B FAM163A FAM171B FAM194C FAR2 FAT4 FBN1 FBXO11 FBXO30 FBXW2 FCF1 FEM1B FER FERMT2 FEZ2 FGD5 FGL2 FHIP1A FHL5 FLI1 FLT1 FMN1 FMO5 FOXN3 FOXO1 FOXO3B FRAS1 FRMD3 FRMPD2 FRY FUT1 G3BP2 GAB1 GAB2 GALC GALNT15 GALNT4 GAPVD1 GARRE1 GASK1B GBP4 GFOD1 GIMAP4 GIMAP6 GIMAP7 GJA1 GJA5 GLIS3 GLUD2 GNA13 GNA14 GNE GNG10 GNL3L GOLIM4 GPC6 GPD1L GPD2 GPHN GPR141 GPR161 GPR4 GPR75-ASB3 GPRASP2 GPRASP3 GPRC5B GRAP GRB10 GRIK3 GRK5 GSN GSPT2 GSTCD GTF2I GTF3C4 GUCY1A1 H1-0 HAPSTR1 HBP1 HDAC9 HDX HEATR5A HECA HECTD1 HECW2 HEG1 HEPH HERC1 HERC3 HGF HHAT HIF1A HIP1 HIPK1 HIVEP1 HIVEP2 HLA-DOA HMCN1 HMG20A HMGCS1 HSPG2 HTR7 HUWE1 HYCC1 IDH3A IGF1R IGF2R IL17RD IL1RAP IL33 INIP INSYN2B INTS2 IPCEF1 IPO11 IPO7 IPO8 IPPK IQGAP1 IRAK3 IREB2 ITGA1 ITGA2 ITGA4 ITGA6 ITGA8 ITGA9 ITGAV ITGB1 ITGB3 ITM2A ITPKB ITPR2 ITPRID2 ITPRIP ITPRIPL2 JAG1 JAK2 JAM2 JAM3 JCAD JHY JMJD1C JMY KALRN KAT6A KAT6B KCNN2 KCNN3 KCTD12 KCTD20 KDM5A KDM7A KDR KIAA0040 KIAA0825 KIAA1143 KIAA1671 KIDINS220 KIF13A KIF16B KIF3C KIT KLF10 KLF11 KLF12 KLF13 KLF9 KLHL11 KLHL15 KLHL20 KLHL5 KLHL9 KMT2A KRABD2 KTN1 L2HGDH L3MBTL3 LAMC1 LANCL1 LATS1 LATS2 LAYN LBR LDB2 LDLRAD4 LIMCH1 LMO2 LMO7 LPP LRBA LRCH1 LRP6 LRRC4 LRRC55 LRRC8C LTN1 LUZP1 LY75-CD302 LYN M6PR MACF1 MAGI1 MAGI3 MAML2 MAML3 MAN1A2 MANSC1 MAP1B MB21D2 MBNL3 MCC MECOM MED1 MED13 MED13L MEF2A MEF2C MEGF9 MEI4 METTL14 METTL24 MFAP3 MFHAS1 MFSD1 MFSD6 MGA MGAT4A MGAT5 MIB1 MICAL2 MID2 MKLN1 MMGT1 MMRN2 MPDZ MPEG1 MPZL2 MRC1 MRTFB MTF1 MTM1 MTPN MTUS1 MYCBP2 MYCT1 MYLIP MYLK MYO18A MYO5A MYO9A NAA30 NAF1 NBEA NBEAL1 NBR1 NCOA1 NCOA3 NCOA4 NCOA7 NEDD4 NEDD9 NES NF1 NFAT5 NFATC2 NFATC3 NHSL2 NIBAN1 NID1 NID2 NIN NLRP3 NMBR NOS2 NOTCH1 NOTCH2 NPAT NR2F2 NR3C2 NR5A2 NRG3 NRIP1 NRP1 NRROS NSUN7 NT5E NTN4 NUAK1 NUP153 NXPE3 OCLN OLFML2A OPHN1 OR52P1 OTUD7A OTULINL OXCT1 P2RY13 P2RY8 PABIR1 PABPC5 PAFAH1B1 PALM2AKAP2 PALMD PALS1 PAQR8 PARD3B PBRM1 PBX1 PCDH12 PCDH17 PCDHAC2 PCDHB10 PCDHGA4 PCDHGB6 PCDHGC3 PCNX1 PCYOX1 PDCL PDE1C PDE2A PDE3A PDE4B PDE7B PDGFB PDGFC PDS5B PDZD8 PDZRN3 PEAK1 PEAR1 PECAM1 PELI2 PGM2 PGM2L1 PHACTR2 PHC3 PHF3 PHLPP1 PIAS1 PIEZO2 PIK3C2A PIK3C2B PIK3C3 PIK3CA PIK3CG PIK3R3 PIK3R4 PIKFYVE PIP5K1B PJA1 PJA2 PKHD1 PLA2R1 PLCL2 PLD1 PLEKHG1 PLEKHM3 PLPP1 PLPP3 PLSCR4 PLXNA2 PODXL POGLUT3 POPDC1 PPM1A PPM1D PPP1R16B PPP2R5E PRDM1 PREX1 PRKAR1A PRKCB PRKCE PRKCH PRKD3 PRKG1 PRR5L PRRC2B PRSS23 PSIP1 PTBP3 PTCH1 PTGER4 PTPN13 PTPN14 PTPN21 PTPRB PTPRG PTPRK PTPRN2 QNG1 QSER1 RAB11FIP1 RAB11FIP2 RAB14 RAB23 RAB30 RAB31 RAB6D RABGAP1 RALBP1 RALGAPA1 RANBP2 RAP2A RAPGEF2 RAPGEF4 RAPGEF5 RAPH1 RARB RASAL2 RASGRF2 RASSF2 RASSF3 RBFOX2 RBL2 RBM18 RBMXL1 RC3H2 RCAN2 RCBTB1 RCOR1 RCSD1 RDX RECK RECQL REL RELL1 REST REV3L RFLNB RFTN2 RGP1 RHOJ RIC1 RIN2 RIPOR2 RMND5A RNF111 RNF125 RNF168 RNF169 RNF20 RNF38 ROBO1 ROCK1 ROCK2 ROR1 RPS6KA2 RPS6KA6 RSF1 RTL6 S1PR1 SALL2 SAMD15 SAMD8 SAMHD1 SASH1 SATB1 SAV1 SBF2 SCAPER SCIN SCRN1 SDAD1 SDE2 SEC14L1 SEC23A SEC24C SECISBP2L SEL1L SELENOP SELP SEMA5A SEMA6D SEPTIN11 SERINC1 SERTAD4 SESTD1 SETBP1 SETD7 SETX SGMS1 SH2B3 SH3BP5 SH3RF1 SHE SHPRH SHROOM3 SHROOM4 SIPA1L2 SIRT1 SKIDA1 SLAIN1 SLC12A2 SLC18B1 SLC25A21 SLC25A24 SLC25A25 SLC26A2 SLC39A10 SLC44A1 SLC8A1 SLCO2A1 SLFN12 SLK SLMAP SMAD1 SMARCA1 SMARCA2 SMARCA5 SMC2 SMC3 SMCR8 SMG6 SMG8 SNRK SNX18 SNX30 SNX6 SOCS5 SON SORL1 SORT1 SOS1 SOS2 SOWAHB SOX30 SOX7 SP2 SPAG9 SPRED2 SPRY1 SPRY4 SPTBN1 SPTLC1 SPTLC2 SPTY2D1 SRBD1 SRGAP2B SRL SSTR1 ST6GALNAC3 ST8SIA4 STAG1 STAG2 STK24 STK38L STON1 STRN STX17 STXBP1 SUCLA2 SULF1 SULT1B1 SUSD1 SV2C SVIL SWAP70 SYNE1 SYNE3 SYNJ1 SYNJ2 SYNJ2BP SYT11 TAB2 TACC1 TACR1 TANC1 TANGO6 TAOK1 TBC1D14 TBC1D2B TBC1D4 TBC1D5 TBC1D9 TCF4 TDRKH TEAD1 TEK TET2 TGFB2 TGFBR2 TGOLN2 THBS1 THSD7A TIMP2 TIMP3 TJP1 TLE4 TLN1 TLR1 TLR4 TLR7 TLR8 TM6SF1 TMCC3 TMED8 TMEM150C TMEM184C TMEM245 TMOD2 TMOD3 TMPPE TMTC1 TMTC2 TNFRSF19 TNFSF15 TNKS2 TOGARAM1 TOP2B TOPORS TOX3 TRAF6 TRANK1 TRAPPC10 TRIM32 TRIM34 TRIM44 TRIM58 TRIP11 TRPC4 TSHZ1 TSPAN7 TSPYL1 TSPYL4 TSTD2 TUT7 TVP23C-CDRT4 TWSG1 TXNDC16 UBASH3B UBE2G1 UBR1 UBXN7 ULBP3 USF3 USP34 USP37 USP38 USP6NL USP8 USP9X UTP14C UTRN VASH1 VCL VEZF1 VGLL4 VPS13C VPS4B VSTM4 VWA8 VWF WAPL WDFY3 WDR31 WDR44 WDR47 WDR7 WLS WWC2 XPO4 XYLT1 YAP1 YES1 YLPM1 ZBED6 ZBTB21 ZC3H12C ZC3H13 ZDHHC2 ZEB1 ZEB2 ZFHX3 ZFP28 ZFP37 ZFP91 ZFP92 ZFYVE9 ZIK1 ZKSCAN8 ZMAT3 ZMYND11 ZNF106 ZNF112 ZNF134 ZNF136 ZNF155 ZNF221 ZNF28 ZNF322 ZNF329 ZNF366 ZNF407 ZNF426 ZNF45 ZNF462 ZNF484 ZNF490 ZNF501 ZNF510 ZNF543 ZNF549 ZNF551 ZNF583 ZNF618 ZNF619 ZNF649 ZNF670 ZNF697 ZNF699 ZNF724 ZNF770 ZNF772 ZNF776 ZNF792 ZNF805 ZNF81 ZNF845 ZNF880 ZNFX1 ZNRF3 ZRANB1 ZSCAN12 ZSCAN23 ZXDA
Column: 41598_2018_20217_MOESM8_ESM.xlsx-Upregulated-Unnamed_1
Caption: in the SMARCA2-high with respect to the SMARCA2-low tumors (Supplementary Fig. S2; Supplementary Table **S9**)  Supplementary Table S9

Genes (1376): AAAS AANAT ABCB6 ABCB8 ABCB9 ABCC2 ABCD1 ABHD11 ABHD14A ABHD17A ACAD10 ACADS ACADVL ACAP3 ACBD4 ACCS ACOT8 ACY1 ACYP1 ADAMTS10 ADAT3 ADCK5 ADGRB1 ADHFE1 ADPRS ADRM1 AFMID AFP AGAP3 AGAP4 AGPAT2 AGRP AGTRAP AIFM2 AIFM3 AK2 AKAP8L AKR1A1 AKR1C3 AKT1S1 ALDH3A1 ALDOA ALG3 ALKBH4 ALKBH6 AMDHD2 AMIGO3 ANAPC11 ANGPTL4 ANKHD1-EIF4EBP3 ANKRD16 ANKRD37 ANKRD39 ANKRD54 ANKS3 ANKZF1 AP1M1 AP4M1 AP5Z1 APBA3 APBB3 APOC2 APOF APRT ARF5 ARFGAP1 ARFIP2 ARHGEF10L ARID5A ARL16 ARL6IP4 ARMC6 ARMH1 ASGR1 ASIC3 ASIP ASL ASNS ASPSCR1 ATAD3A ATF4 ATF5 ATG4B ATG4D ATOX1 ATP13A1 ATP2C2 ATP5F1E ATP5MC2 ATP5ME ATP5MF ATP6V1C2 ATP6V1F ATXN7L2 AUP1 AURKAIP1 AURKC B3GAT3 B3GNT4 B4GALT2 B4GALT7 B9D1 B9D2 BABAM1 BACC1 BAD BANF1 BBLN BCAN BCAP31 BCAT2 BCL3 BCL7C BCO2 BCS1L BGLAP BID BLOC1S1 BLVRB BNIP1 BNIPL BOLA3 BOP1 BORCS8 BRAT1 BRI3 BRMS1 BSG BTBD2 BUD23 BUD31 C11orf98 C12orf57 C16orf95 C17orf114 C19orf25 C19orf53 C19orf67 C1QTNF12 C1QTNF4 C1orf105 C1orf122 C1orf159 C1orf35 C1orf50 C1orf53 C22orf15 C6orf136 C8orf76 C8orf82 CA6 CABP7 CAPN10 CAPN12 CAPS CARD19 CARHSP1 CARS2 CATSPER1 CAVIN3 CBLN3 CBX8 CBY1 CC2D1A CC2D1B CCDC106 CCDC107 CCDC12 CCDC124 CCDC137 CCDC157 CCDC159 CCDC163 CCDC167 CCDC183 CCDC24 CCDC28B CCDC40 CCDC61 CCDC74A CCDC74B CCM2 CCNQ CD151 CD63 CD7 CDC34 CDHR4 CDK10 CDK16 CDK2AP2 CDK5 CDK5RAP3 CDKN2A CDPF1 CEBPB CENPS CENPS-CORT CENPT CENPW CERS4 CETN2 CFAP100 CFAP298 CFAP410 CFAP90 CFAP96 CFAP99 CHCHD5 CHCHD6 CHID1 CHKB CHLSN CHMP2A CHMP4A CHST13 CHTF18 CIAO2B CIAO3 CIB1 CIMAP1B CIMIP2B CISD3 CLASRP CLBA1 CLDND2 CLIC3 CLN3 CLPP CLTB CMC2 CMTM2 CNGB1 CNPY2 COA3 COA4 COA8 COASY COL23A1 COMMD4 COMMD5 COMMD7 COMT COPE COPS5 COPS6 COPS7B COPS9 COQ4 COQ8B CORO7 CORT COX14 COX17 COX19 COX6A1 COX6C COX7C COXFA4L2 CPSF1 CPSF4 CPSF4L CRACR2B CROCC CRYAB CRYBB2 CRYGS CSKMT CSNK2B CSTPP1 CTBP1 CTSA CTU1 CTU2 CWC15 CYBA CYBC1 CYC1 CYP21A2 CYP3A5 D2HGDH DAZAP1 DBI DCST2 DDA1 DDAH2 DDIT3 DDTL DDX11 DDX39A DDX41 DDX49 DDX51 DDX56 DEAF1 DECR1 DECR2 DEF8 DENND2D DENND6B DESI1 DGAT1 DGCR6 DGCR6L DGKZ DGUOK DHRS3 DHRS4L2 DHX34 DHX58 DKKL1 DLX4 DMAP1 DNAAF8 DNAJB2 DNAJC17 DNAJC4 DOHH DPCD DPM2 DPM3 DPP9 DRAP1 DTX2 DTYMK DUS1L DUS3L DUSP23 DUSP28 DVL1 DXO DYNLL1 DYNLRB1 DYNLT1 DYNLT2B DYRK4 E4F1 EBP ECH1 ECHDC2 EFHD2 EFNA1 EFNA3 EFNA4 EGLN2 EIF3I EIF4EBP3 EIF5A EIF6 ELMO3 ELMOD3 ELOB ELOC ELOF1 EMD EMG1 ENGASE ENKD1 ENTPD6 EPN1 EPOR EPS8L2 ERI3 ERLN ESRP2 ESRRA ETV2 EVA1C EXOSC1 EXOSC4 EXOSC5 FAAH FAAP100 FAAP20 FADS3 FAHD2A FAM174C FAM177B FAM186A FAM193B FAM20C FAM222A FAM229A FAM234A FAM3A FAM50A FAM89B FASTK FASTKD4 FAU FBF1 FBRSL1 FBXL6 FBXL8 FBXO16 FBXO17 FBXO44 FBXO6 FBXW5 FCAMR FGFR4 FGFRL1 FHIP2B FHIT FITM1 FKBP11 FKBP2 FKBP8 FLAD1 FLOT1 FLT3LG FLYWCH2 FMC1 FMR1NB FN3K FOXRED1 FRS3 FSD1 FTL G0S2 G6PC3 GAD1 GADD45GIP1 GAL3ST1 GALE GALK1 GAMT GAPDH GARIN5A GATD1 GEMIN7 GFER GFPT2 GFUS GGTLC1 GIPC1 GLRX GLRX2 GMPPA GMPPB GNAS GNAZ GNB1L GNLY GNPTG GOLGA8S GPAA1 GPHRA GPHRB GPI GPR137 GPR153 GPR35 GPRIN1 GPS1 GPX1 GPX4 GRINA GRTP1 GSDMD GSS GSTK1 GTF3A GTPBP3 GUK1 H2AJ H4C11 HAAO HAGH HAUS5 HAUS7 HAX1 HCFC1R1 HCN3 HCST HDAC10 HEMK1 HES7 HEXD HGH1 HHIPL2 HIGD2A HIGD2B HM13 HMBS HMG20B HMGCL HMOX2 HNRNPAB HOMER3 HPN HRAS HSBP1L1 HSCB HSD17B10 HSD17B14 HSD3B7 HSF1 HSPB1 HSPB2 HSPB8 HSPBP1 HSPE1 HYI IAH1 IDH3G IDUA IFI30 IFRD2 IFT22 IFT25 IFT43 IGFLR1 IL17RC IL22RA1 IL23A IL34 ILKAP IMP4 INAFM1 INO80B INO80E INSL3 INTS11 IPO13 IPO4 IQANK1 IQCC IRF3 IRF5 IRF7 ISG20 ISOC2 ITGAE ITIH2 ITPA JMJD4 JMJD8 JOSD2 JPH1 JPT1 JTB KCNJ4 KDELR3 KHDC3L KHK KIF22 KISS1 KLHDC4 KLHDC9 KLHL17 KMT5C KRI1 KRT18 KRT8 KRTAP5-1 KRTCAP2 KXD1 L3HYPDH LAMTOR2 LAMTOR4 LBX2 LCN12 LENG9 LHPP LIN37 LIN7B LMAN2 LMF1 LMF2 LMNTD2 LOC100996696 LOC400499 LONP1 LPAR2 LPCAT1 LRMDA LRRC23 LRRC46 LRRC61 LRRC75B LRWD1 LSM10 LSM7 LTBR LY6E LYG2 LYPLA2 LYRM1 LZTS2 MAD2L2 MAF1 MANBAL MANF MAP1LC3A MAP2K2 MAP6D1 MAPK15 MAPRE3 MAST2 MBD3 MBOAT4 MCEE MCRIP1 MCRS1 ME3 MEA1 MECR MED11 MED25 METRN METTL1 METTL17 METTL22 METTL26 MFSD12 MGAT4B MIB2 MICOS13 MIEN1 MIIP MIP MISP3 MITD1 MIX23 MLF2 MLST8 MLYCD MMAB MMP24OS MNMIP1 MNX1 MOGS MOK MOSPD3 MOV10 MPG MPND MPST MPV17 MPV17L2 MRGBP MRM1 MROH1 MROH6 MRPL14 MRPL17 MRPL18 MRPL20 MRPL21 MRPL24 MRPL28 MRPL36 MRPL38 MRPL40 MRPL43 MRPL51 MRPL52 MRPL53 MRPL55 MRPL58 MRPS11 MRPS12 MRPS15 MRPS24 MRPS25 MRPS26 MRPS34 MRTO4 MSRB1 MSTO1 MSX2 MT1F MT1G MTERF3 MTFP1 MTG2 MTX1 MUS81 MUTYH MVK MXD3 MYDGF MYG1 MYL11 MYL5 MYL6B MYPOP MZT2A MZT2B NAA10 NAA60 NABP2 NAGPA NARF NAT9 NAXE NCBP2AS2 NCLN NDUFA11 NDUFA12 NDUFA7 NDUFAF3 NDUFAF5 NDUFAF6 NDUFB10 NDUFB11 NDUFB2 NDUFB4 NDUFB7 NDUFC1 NDUFS5 NDUFS6 NDUFS7 NECAB3 NELFE NENF NEURL2 NFKB2 NFKBIB NFKBIE NHERF1 NHP2 NIT1 NIT2 NME2 NME3 NME4 NMRAL1 NNMT NOC4L NOL12 NOL3 NOP10 NOP16 NOP2 NOPCHAP1 NOSIP NPAS2 NPIPA1 NPRL2 NPRL3 NR1H2 NR2C2AP NR2F6 NRSN2 NSMCE1 NSUN5 NT5C NUBP2 NUDC NUDT1 NUDT14 NUDT17 NUDT22 NUMBL NUTF2 NXT1 OAF OAZ1 OCEL1 OGG1 OPRD1 ORAI3 ORMDL2 OSGEP OSGIN1 OST4 P2RX4 P3H1 P4HB P4HTM PABPC1L PABPN1 PAM16 PANX3 PARK7 PARP10 PARP6 PAXX PCBD1 PCBP4 PCED1A PCGF1 PDCD5 PDZD11 PDZD7 PDZK1IP1 PEDS1 PEMT PERM1 PET100 PEX14 PEX16 PEX6 PFDN2 PFDN5 PFDN6 PFKFB4 PGAM5 PGAP6 PGLS PGP PHB2 PHETA1 PHKA2 PHKG2 PHLDA2 PHPT1 PHYKPL PICK1 PIDD1 PIGQ PIGU PIGZ PISD PLA1A PLA2G1B PLA2G6 PLAC1 PLAC8L1 PLEKHA5 PLEKHF1 PLEKHJ1 PLEKHN1 PLOD1 PLOD3 PLPP5 PMF1 PMF1-BGLAP PNKD PNKP POFUT2 POLD2 POLD4 POLDIP2 POLR1C POLR1H POLR2E POLR2H POLR2I POLR2J POLR2L POLRMT POMGNT1 POMZP3 POP5 POP7 POU3F2 PPCDC PPDPF PPEF1 PPFIA4 PPIA PPIAL4G PPIB PPIE PPIH PPOX PPP1R14B PPP1R16A PPP1R1A PPP1R35 PPP1R37 PPP1R3F PPP2R3B PPP4C PQBP1 PRADC1 PRDM7 PRDX5 PREB PRH1 PRKRIP1 PRMT1 PRMT7 PRPF31 PRR13 PRR14 PRR22 PRR5 PRSS55 PSENEN PSMB3 PSMB4 PSMB6 PSMC3 PSMC4 PSMD13 PSMD4 PSME2 PSMG3 PSMG4 PSORS1C1 PTCD1 PTDSS2 PTOV1 PTRH2 PUF60 PUS1 PUSL1 PWWP3A PYCARD PYCR2 PYCR3 PYM1 QPCTL QTGAL QTRT1 R3HDM4 RAB11FIP3 RAB24 RAB26 RAB40C RAB4B RAB5IF RAB6B RABAC1 RABEP2 RACK1 RAD9A RALY RANGRF RARRES2 RASSF4 RASSF7 RBCK1 RBFOX3 RBIS RBKS RBM42 RBP5 RBPJL RBPMS RBX1 RCC1L RCCD1 RDH16 RECQL5 RER1 RETN REX1BD REXO1 RFC2 RFC4 RFNG RFXANK RGS14 RHBDD2 RHBDD3 RHBDF2 RHBDL1 RHEX RHOD RHOT2 RITA1 RNASEH2C RNASEK RNF126 RNF181 RNF187 RNF215 RNF7 RNPEPL1 ROGDI ROMO1 RP9 RPL13 RPL18 RPL18A RPL19 RPL26L1 RPL27A RPL28 RPL29 RPL30 RPL36 RPL36A RPL37 RPL37A RPL38 RPL6 RPL8 RPLP0 RPLP1 RPLP2 RPP21 RPS11 RPS15 RPS16 RPS19 RPS19BP1 RPS2 RPS20 RPS21 RPS26 RPS28 RPS6KB2 RPS8 RPS9 RPSA RPUSD1 RPUSD3 RRAS RRBP1 RRP1 RRP12 RRP9 RSAD1 RSRP1 RTKN RTL8A RTN4R RUVBL2 S100A1 S100A11 S100A13 S100A16 S100A6 SACK1H SAMD1 SARNP SARS2 SAT2 SCMH1 SCNN1D SCRIB SCRN2 SCTR SDF2L1 SDF4 SDHAF1 SDHAF2 SDSL SEC14L2 SEC61B SELENOH SELENOM SELENOO SEM1 SERF2 SERGEF SERINC2 SETD4 SETD6 SF3A2 SF3B5 SFI1 SFXN4 SFXN5 SGF29 SGSH SGSM3 SGTA SH2B1 SH2B2 SH2D5 SH3BGRL3 SH3GLB2 SHARPIN SHFL SHMT2 SHROOM1 SIL1 SIRT6 SIRT7 SLC12A9 SLC16A3 SLC17A9 SLC19A1 SLC1A5 SLC22A1 SLC25A1 SLC25A19 SLC25A22 SLC25A28 SLC25A37 SLC25A39 SLC29A4 SLC2A4RG SLC33A2 SLC34A2 SLC35B1 SLC35G5 SLC35H1 SLC37A4 SLC39A13 SLC39A14 SLC50A1 SLC52A2 SLC5A6 SLC5A9 SLC61A1 SLC66A1 SLC67A1 SLC6A8 SLC75A1 SLX1B SLX9 SMCO4 SMG9 SMIM1 SMIM26 SMIM29 SMPD2 SMUG1 SNORC SNRNP25 SNRNP35 SNRNP70 SNRPA SNRPA1 SNRPB SNRPD2 SNRPF SNRPG SNTA1 SNX22 SOCS1 SOD1 SPAG4 SPATA20 SPATA33 SPC25 SPEF1 SPG7 SPINT2 SPPL2B SPR SPSB2 SQSTM1 SRA1 SREBF1 SRM SRPRB SRRT SS18L2 SSBP1 SSBP4 SSH3 SSR4 ST3GAL3 STAR STARD10 STOML1 STX10 STX4 STXBP2 STYXL1 SUGP1 SULT1A1 SULT1C2 SULT4A1 SWI5 SWSAP1 SYCE1L SYNGR2 TACO1 TAF10 TAF1C TAF7L TAFAZZIN TARBP2 TBC1D3B TBCB TBL3 TCEA3 TCIRG1 TECR TELO2 TEX22 TEX264 TFAP4 TFPT THAP3 THAP4 THAP7 THAP8 THBS3 THOC6 THOP1 TIGD5 TIMM13 TIMM17B TIMM44 TIMM50 TMA7 TMCO6 TMED3 TMED9 TMEM116 TMEM120A TMEM120B TMEM129 TMEM134 TMEM138 TMEM143 TMEM147 TMEM150A TMEM160 TMEM161A TMEM175 TMEM176A TMEM176B TMEM177 TMEM184A TMEM198 TMEM200B TMEM205 TMEM208 TMEM214 TMEM219 TMEM222 TMEM234 TMEM258 TMEM259 TMEM266 TMEM270 TMEM42 TMEM44 TMEM53 TMEM54 TMEM81 TMEM86B TMEM9 TMIGD2 TMSB10 TMT1B TMUB1 TNFRSF10B TNFRSF12A TNFRSF14 TNIP2 TNNI2 TOM1 TOMM40 TONSL TOR3A TP53I13 TPRA1 TPSG1 TRABD TRAF4 TRAIP TRAPPC1 TRAPPC14 TRAPPC2L TREML1 TRIB3 TRIM41 TRIM47 TRIP13 TRIP6 TRIR TRMT1 TRMT112 TRMT2A TRMT61A TRMU TRNAU1AP TRPT1 TSACC TSEN54 TSFM TSLIG1 TSLIG3C TSNARE1 TSPAN17 TSPAN4 TSPO TSR3 TSSC4 TTC38 TTC39A TTLL13 TUBA4A TUBA8 TUBG1 TUT1 TXNL4A TXNRD2 TYK2 TYSND1 U2AF1L4 UBE2J2 UBE2M UBL5 UBQLNL UBXN11 UBXN6 UCN UFSP1 ULK1 ULK3 UNC119 UPK2 UPK3B UQCC2 UQCC3 UQCC6 UQCR10 UQCR11 UQCRC1 UROC1 UROD UROS USE1 USF1 USP21 USP35 UXT VARS2 VCX3B VEGFB VKORC1 VPS28 VPS4A VPS9D1 VSIG1 VWA5B2 WASHC1 WBP1 WDR13 WDR18 WDR45 WDR74 WDR83 WDR90 WFIKKN1 WRAP73 XTBD1 YBEY YBX3 YDJC YIF1A YIPF2 YJU2 YJU2B YPEL3 ZBTB17 ZBTB48 ZC3H3 ZC3HC1 ZDHHC19 ZDHHC8 ZFAND2A ZFAND2B ZFTRAF1 ZHX1-C8orf76 ZMAT5 ZMIZ2 ZMYND19 ZNF205 ZNF335 ZNF341 ZNF358 ZNF408 ZNF414 ZNF428 ZNF444 ZNF446 ZNF511 ZNF513 ZNF517 ZNF524 ZNF579 ZNF580 ZNF593 ZNF688 ZNF692 ZNF775 ZNF787 ZNF837 ZNHIT1 ZNHIT2 ZNRD2
Column: 41598_2018_20217_MOESM8_ESM.xlsx-Downregulated-Supplementary_Table_S9_List_of_genes_downregulated_in_SMARCA2-high_versus_the_SMARCA2-low_Kidney_Renal_Clear_Cell_Carcinoma_KIRC_tumors
Caption: in the SMARCA2-high with respect to the SMARCA2-low tumors (Supplementary Fig. S2; Supplementary Table **S9**)  Supplementary Table S9

Paper: PMC5794756 (part 1 of 3)
